Paper: PMC6715775
Source: Rummagene, which extracts columns of genes from supplementary tables. Genes are given as human symbols even where the study used another organism, and not in the table's order.

Column: mmc2.xlsx-Protein_Groups-Unnamed_2
Caption: phosphorylation depends on IKKα (see experimental strategy in Figure S1A and the results in **Table S1**)  Table S1. Mass Spectrometry Analysis of Control and IKKα-Depleted HT29 Cells, Related to Figure 1
Genes (1542): COPB1 CNDP2 CAND1 TES TLN1 DCP1A ANXA11 FLNA PYGO2 RBM14 PPP5C CD59 RAB6A TXNL1 PAK1 ACLY SARNP PLOD3 RBM25 HPS5 MED24 GSE1 SET ATG9A ATP5PF NR2F6 ILF3 PKP4 MYOD1 BID CWC15 GPX4 COPZ1 SYNE1 CLCC1 RRP8 EPS15 MAVS CYB5B AIMP1 ZC3HC1 LMO7 RIF1 ANXA4 HNRNPM DDX49 HMGN1 KIF7 CD81 KRT8 DDOST NPM3 NUFIP2 PGM2 SMC1A SRSF1 BOP1 ERF PPP6R3 ILF2 PHF2 MED19 RSRC2 RBM4 LMNB1 EDC4 AP1S1 CBX3 RAB2A SURF6 WDTC1 AHCTF1 FEN1 DHX15 CDK7 PRPF3 BAX CNPY2 CENPB GNPNAT1 GTF2I QDPR ABI1 CCNL2 JADE3 NUDT21 VPS51 AGAP6 CALU YAP1 SLC30A7 CPSF2 BCAS1 H2AZ1 BZW1 DCUN1D5 GPRC5A NMD3 ZHX1 PWP1 LMNA UNG PCM1 PLIN3 HADHA SP100 DDX17 STMN1 ERCC5 STK24 LAMP1 AGFG1 DDX54 SCAF8 VAPA PPP1R12A COIL MISP CSNK2B DGAT1 GALE MATR3 BRAP GAK OGFR NOL8 CCN6 ELF3 TFG GMFB TP53BP2 PSMD5 N4BP1 CSN3 SYNRG SNTB1 AP3B1 GCSH PSMG1 SF3B6 APEX1 ATXN10 ITSN2 MT-CYB ABCC3 SF3B1 CD55 LEMD3 PEBP1 KIF5B PAK4 PRDX2 TOMM20 CCNK BCAP31 HACD3 MAL2 KLF16 KDM5A WWP2 LEMD2 LARP4 TJP3 TRIM24 ACTG1 KLC4 EIF3H SP110 NEURL1 C1QBP API5 XPO1 AHCY CERS2 HSPB1 MTA1 DSG2 LSM3 SAFB2 GSTK1 NPM1 CLCN7 PSMD7 CETN2 PJA1 CNOT2 JPH2 MCM4 DRG1 OTUD4 CHMP3 ELL BAZ1B CSPG4 IFIT1 PTMA SGPP1 ZFP91 BCR CTSA ANXA1 SUDS3 BZW2 PTPA EWSR1 SSH3 RBM5 SLTM FBXW9 OSTC BRD3 PUM1 DVL3 HMGB3 BCL7C SRSF8 SPEN PGM1 SCML2 KLF3 AP3D1 HDAC2 STAT1 CDK13 SF3B5 RAB21 PPIG INF2 NRBP1 CDC42 MYG1 CHDH HSBP1 HNRNPR ST14 FOXP4 GGCT AGRN BUB3 RBBP4 SLU7 IPO7 CWC27 PFDN5 SRRM1 CHERP FKBP5 GRN RRP1B XPO7 KMT2B GRIK4 VPS4B GCHFR YRDC TNIK NPLOC4 GMDS RRAGC AGK BCL7B FDX1 LCN2 ANLN HEXB PABPC4 TOE1 NOP58 PGAM5 ATF2 PRAG1 DDX55 SULT2B1 PPP1R13L AVEN AAK1 FAS F11R RBM42 GPX2 ERBIN CSE1L FBXO41 PCNP ADAM9 CHAF1A CASC3 PNKP ILKAP NUP93 NBN SCP2 CPXM2 RBX1 C1orf116 DNPEP COX5B HABP4 DDX41 KPNB1 RERE SRRT TRIM3 RBM8A RABL6 EEF2 SND1 NUP50 DCP2 UQCRC2 RALA CDK9 RAD9A TRIM28 PLCD3 PCBP1 WDR20 FABP5 CBX5 EPHA2 MCRS1 HK1 SCAP FOXJ3 STK11 HGS PAIP1 RAD18 DEK GTPBP4 ENSA G3BP2 DOT1L TOB1 PSMD6 NDC1 GRSF1 MYEF2 UTP20 SLC25A10 SGTA XPO4 RAD50 ASAP1 LAGE3 DCK IGF2R SNX5 ARAP1 TOX4 DBNL GFPT1 THOC1 RBM39 VPS35 ASPH NOC2L PKP2 PTPN2 SFPQ TNK1 MTMR3 ADAR NAMPT RBP1 SUPT6H CTR9 GPN1 AP1B1 RBMX2 NCK1 CCAR2 TMED5 DDAH1 RCC2 VAMP3 RGL3 DAXX XRCC5 LPIN2 SIPA1 ATRX CUL4B UBA6 LSM5 ACY1 BNIP2 MINK1 NCBP1 FUBP1 COPG1 TMX1 BRAF PGP NUTF2 OR9G9 SPAG1 PLA2R1 STUB1 CDC5L ACTB DHX57 VPS29 TCEA3 STK3 CDCA2 NDRG3 MLLT6 RPN1 STX1A SMC3 RBM15 WDR44 ACAT1 OXSR1 SRPRA ESCO2 POMP S100A6 UPF1 SNTB2 OCLN SLIRP REEP4 JUNB MTUS1 RER1 SDHA PPIL1 CPSF6 TLE3 PCF11 SKIC2 CAB39 NUCB1 CPNE3 TRPV3 TOMM34 SNRPD3 CLIC4 ALDOA CRTC1 SCGN DDX3X VDAC2 SNX14 TACC2 SUGP1 REPS2 PODXL HNRNPC MDC1 HINT2 UBR1 TACC3 ARL5B ACSL5 NOP2 EEF1A1 COPE UBA1 PTBP1 EP400 MCM6 TRIP10 BIRC6 MCM2 ANXA13 CRK EEF1G PAXX DOCK7 PPP1R13B WIZ ZMYM2 PSIP1 PSME3 TGM2 RPL14 G3BP1 CCT6A ASNS LSR DDX6 EVPL CALB2 IFT25 PPIP5K2 GIT2 MCM5 CRIP2 CCDC9 SNX15 CIRSR UBE2O CBR1 HNRNPK CHD7 SRSF9 BPNT1 RSF1 PNISR NDRG1 MAP7 RAP1GDS1 EHD4 PKN2 MESD MCM3AP RAD21 FCHO2 HINT1 AGR2 XPC TBCB TMCC3 GON7 RPRD2 PPP1CB SUPT5H CSTF1 MYH10 MAP1S BAZ2A HAT1 ELOB TRA2A VASP PSMD2 MYO6 PSMF1 EPG5 AAGAB GNAI2 SCFD1 SF3A1 SHC1 IBTK TRA2B PA2G4 CDS1 SF3B2 DCAF8 DDX42 PFDN1 PHC3 CDC42EP3 RFC1 MBP STT3A ST18 CHD4 EIF3D FLNB TRPS1 CRTC2 BSDC1 AACS KRI1 DDX20 ATAD1 PPIB GNL1 ATAD2 NUP88 ASPG TMX4 ABCF2 RAPH1 NOP56 DNMT1 NSDHL S100P CEBPZ HEBP2 DKC1 RAB1B WDR75 BMS1 NXN DDA1 RMDN3 PFDN2 ADH5 POF1B TWF1 STRN4 RNPS1 DIS3 DNM2 ZHX3 PAK2 RCOR3 ESRP1 OR4E2 SAFB ECH1 CIC TPM4 CCNH NSD2 REEP3 SAR1B CLINT1 VAPB ALYREF CNTRL RNF20 LSM2 NGDN BRD4 PRR12 COMT NMT1 MAST2 COASY ARL6IP5 NOL4L DDX10 EIF2A RHOC ATF7 RBP2 COX17 RAF1 NKAP CSTF3 SKP1 TFRC ATP5MK PHGDH AFF4 EIF3M MLF2 DLD NME2 EAF1 PRDM2 ACSL3 RIOK1 GNAI3 NSUN4 PDE5A HNRNPU NOP14 RRM1 SMG9 KDM1A CAP1 PTGES2 NUP98 ANXA3 PHF10 DDX21 EIF3A NAB2 RBBP8 ORC2 DDX51 CHD1 UBR5 XPO6 PRDX3 TOR4A ATG4B MAP4 PGK1 SLK ACSF2 CD44 SYK CAAP1 MAX RACK1 PDZD8 UBL7 GLRX5 SERPINA1 CRKL IMPA1 ALDH18A1 RAP1B SCEL IRS1 ADCY6 AAAS MCFD2 WIPI2 ERBB3 PAFAH1B1 EGFR DPP3 CENPC MFSD6 ETV6 SSBP1 TRAP1 FHAD1 HUWE1 ARRB1 EIF3B XRCC6 FOXA1 DHX34 ANXA5 EMD NELFB CENPU RRP15 IVD UBE4B APEH PTCD3 PATL1 VDAC1 PTGR1 CHD2 PHB1 VGLL4 MT-ATP6 FUS LMAN1 MPZL1 STIM1 PLPP6 DLG1 TMCC1 FMNL2 PARPBP CPNE1 RTCB CNOT4 RB1 PCIF1 SAP30 IWS1 KDM3B RFC3 ARCN1 CASP7 VAV2 ACTC1 TCF25 SVIL FOXK1 THOC5 ACBD5 LIMA1 ERMP1 DNM1L WDR1 WAPL UQCRB HDGF LIMS1 GNS MUC16 OTUB1 WBP11 PREX2 EXOC4 GYS1 IPO9 TWF2 ZYX HDAC3 MYH9 MEPCE JUN PI4KB STIP1 C9orf78 FARP1 UTP18 CTBP2 HRH1 XPO5 EIF3E GOSR1 AATF DNPH1 SNW1 FAF2 TTC33 TSC2 LBR PATJ CTBP1 TGS1 GLOD4 SPAG9 CDV3 HEXA NF1 TRIM2 ETFA UBAP2 TMF1 FKBP2 MOV10 RIC8A FMO1 SQOR DR1 FLCN BACC1 LARP1 HCFC1 RBBP7 KDM2A MFAP1 CAV2 RECQL5 EIF3F RPE PEA15 MRTO4 IRS2 ALPK3 TRIM4 PCID2 ABCF1 GBF1 BBX FNBP1 PFDN4 CIAO2B CYCS AVL9 LMNB2 PEX19 RBM23 PRMT1 SKP2 RAN KAT7 MLEC PSME1 WDR70 SRPRB PDCD4 CSDE1 ZBTB3 BCL9L EHBP1 ARF4 NUDC ABI2 DPY30 ARPC3 UBQLN2 CHD3 BRD9 LARP7 PRR15 THOC2 SMU1 HNRNPD NACA CCNL1 SYAP1 ZNRF2 RCN2 ITPR3 NELFA SMG8 TAOK3 SFXN1 SRC MCCC2 VBP1 TERF1 FXR1 CSRP1 RREB1 NUP37 MAF1 RTN4 CELF1 VIPAS39 MACC1 AP2M1 ALDOC HPRT1 TDRD3 ARFGEF2 ALDH2 NAA50 CLIC1 NEK9 SENP3 ATP5PO SURF2 CALR LENG8 MED1 ELOC RBMX CDC42EP4 ZMYM4 PROM2 SPHK2 REPS1 BLVRB PARP12 ATP5PD TOP2B SAAL1 SEC62 NUP62 TSSK4 ESYT2 GOLM1 MAT2B STIM2 PARN LAD1 SRSF5 BAG6 MIER1 GALM PHPT1 PPIL4 STT3B HSDL2 SPECC1L NELFE STRN3 GAB1 PDIA4 DIDO1 KMT2A TNPO3 MLLT3 PCNA ETFB ECI1 EP300 MYH14 LGMN HMOX1 PPP1CA OAT TNPO1 KANK2 TRAF4 PLCH1 MET HNRNPL OSBP GATD3 ELF1 SP1 VAT1 LYAR UMPS EIF3K PLCB3 THOP1 HNRNPF HADHB DPM1 POGZ AGL CDK12 WAC PDPK1 RGS11 IFT43 DDX47 ARAF NCOA5 BRPF1 PURB UHRF1 ELAVL1 MED12 PEX1 PDS5A MOGS NAA10 RAB5C TJAP1 CMBL SYMPK UBN1 PRPS2 GRHPR ARFGEF1 LTV1 RALYL TIMM44 NAT10 FKBP4 PHC2 STK10 STK36 MT-CO2 MCM7 PSPC1 PAGR1 ATG3 DDX24 ACSL4 CDK1 AMFR SCRIB SNIP1 DTX3L CD9 ANXA2 NR3C2 LUZP1 NIPBL DECR1 HMGB2 OAS3 CLCF1 PHF6 PRCC POP1 MUS81 BICRA HSD17B10 UFM1 PVR ANXA7 KMT2C LEO1 CHMP5 TPT1 NSRP1 PBDC1 WDR26 CIAO1 SRSF3 GRB2 PDS5B WNK1 MFF PRPF19 SNX29 HERC2 TFPT KTN1 MNS1 SRSF7 ACTN4 STAT3 BAG3 UBE2M MTDH PGM3 RFFL HDAC7 SUMO1 KIAA1217 AJUBA PPIP5K1 AGPS MSH6 TEAD3 MBOAT7 RPN2 PANK2 DHCR7 NCOR2 AIMP2 POLH BUD31 SDC4 ABCD3 LETM1 ITPRID2 ESF1 PAWR UQCRC1 KLC2 RBM6 EIF3G SON UCHL3 CCNY TPD52L2 CHMP7 DCP1B EED RBM47 PML HYOU1 NOLC1 RBM22 TXLNA NONO DHX9 TCEA1 PRKRA DDX5 TOP1 ABCC4 BAP1 SF3A3 SSRP1 PGAM1 SNX1 HNF1B TCF20 CRTC3 CCDC6 PTK2 TSFM SNX3 PRDM1 TERF2 ERO1A GRWD1 SURF4 ERP44 SIN3A BAG2 WDR77 RCN1 TOP2A MEAF6 ARF3 CNPY1 RPAP3 ARPC5 SEC13 ATP5ME PDIA3 KIF23 NUP35 FOSL2 MGST2 PELP1 AP2B1 PYGB NSMCE3 STK26 UBR4 LRWD1 ARF5 UFL1 PRDX6 SPTBN1 TSPO XRCC1 PABPN1 CPSF7 MYO1C FOXK2 POLR2A BCAM PRDX1 ICE1 SNX18 ADNP MARK2 GSK3A RTN3 HID1 PPME1 BRD2 ERH PCBP2 PHAX SMG6 CRIP1 TRIP12 PDIA6 DAD1 ACBD3 MMGT1 HDAC1 ASF1A CD2AP RBM10 SRP14 ERBB2 PSME2 ELF4 TNK2 PYGL FDPS DERL1 BCL9 BRD7 IPO5 P4HB CEBPG FRYL NQO1 CENPF OSTF1 RDH11 U2AF2 DTD1 TLE1 CSTF2 PSMD3 SUZ12 CYB5A JPH1 REEP5 EDC3 TJP2 RECQL4 MAPT PPM1G SMAD2 LOXL4 SRPK1 PARK7 TPM1 WDR3 USP9X TMCO1 SNX2 HTT ACSS2 PHRF1 RHOG PDCD6 NUSAP1 MRGBP GSX1 UBE4A MAK16 APMAP EPN1 PUS7 FXR2 PDCD5 NME1 PHB2 MTCH2 MPHOSPH10 SKIC8 C2CD5 ZFR CNNM3 ASAP2 NAF1 PYM1 EPCAM MGST1 NLE1 WDHD1 FANCI SDE2 JMY ACTN1 RAB10 FOXO3 SRRM2 TRAPPC14 CSN2 UBE3A SUMO2 PIN1 CENPV AEBP2 KNOP1 PLEC G6PD TAF12 TXNRD1 ACAA1 HCCS MDN1 NRBF2 PBRM1 NUCKS1 WDR62 DDB1 GSTP1 SNRPA EHD2 MPND DDX46 CDC37 MECOM RPTOR NPC2 HSPA9 FAF1 STAU1 PEPD KRR1 ZFYVE19 HMGB1 TKT SRSF6 ATXN2 THOC7 DUT PRDX5 PEX14 PHIP PUF60 GCN1 EPN3 ATF7IP GIPC1 RAB7A VAMP4 CLIC5 DHX16 EEF1D MRE11 NRDC PARD3 ERP29 VPS41 PALLD CENPA GLRX3 PRKDC DFFA NOM1 STAG1 COPB2 TMOD3 CPSF1 MARK3 NGRN KDM3A MMS19 PHF8 NAA15 ITGAM TPR PREP MECP2 PDXK COTL1 EMSY EIF3J EPPK1 MYO9B IDH3A RAB8A SYTL2 NUDT5 GPKOW TBX3 NSUN2 CHEK1 HMGA1 RCC1 TPD52 EHD1 EPS8 DPP7 RPP30 POLR3E SRSF2 TAF15 EMC2 EIF3C CHD8 RHOA SPCS2 BIN1 MTA2 MCM3 PMM2 CUL3 GANAB CDC27 UBXN1 MIF TOMM22 ZCRB1 EEF1B2 UTP3 POLR1G FLII NCOR1 PPP6R1 IRS4 PARP1 UBE2K CDS2 UGDH TBCA WDR12 CDC42BPB PACS1 GIT1 NASP NOB1 PTOV1 GCFC2 EFHD2 DDB2 RAB14 VTA1 EIF3I PPP4R2 IRF3 RCOR1 NOSIP RBM17 KLC1 MTAP BPTF TIAL1 SMC4 DCTN1 HNF4A ACADM TPX2 RRN3 MTPN VPS50 MGRN1 FUBP3 BTAF1 RRAS2 RBM33 ARPC4 PRPF31 STRAP SAE1 PDIA5 TOM1 LASP1 SAMD9 CHAF1B TIMM50 NFIC EIF3L CLMN RBBP6 TP53 TSN SART3 ARPC2 RBM26 PABPC1 SRP72 SF3B3 CAPZB DDI2 PPIA LDHA SNRPD2 CBX1 EBNA1BP2 AP1M1 PMVK PKD2 BUD13 PSMD4 AIP CAPG MVP RTKN LSM4 TKFC PUM2 OLA1 RTRAF TPPP3 NIT2 DDX1 RRP12 AHSA1 FKBP3 PKP3 ZZEF1 PHF3 TUFM TRIR BAD NUP85 HMGN3 TMC4 BCCIP ESYT1 ADD1 BAZ1A EBP PPP1R2 MORC2 DENR FOXQ1 EMG1 NCOA7 STK39 RBM34 LONP2 TMX2 ZC3H4 HBS1L AIFM1 NBAS KMT2D CD63 ISG15 LDHB MRTFB HSF1 ZMYM3 PHF14 RNF4 SYNC RRBP1 RAB12 WDR55 USO1 PSMD1 BTF3 TPP2 U2AF1 NUMA1 ABCE1 ACACA LRBA AXIN2 EI24 SZRD1 ACAD9 COPA MTCL1 EXOC1 RALY GSDMD LIN52 TAF7 ADK XRN2 LAS1L TXNRD2 KHSRP OXR1 FNBP4 DET1 RIOK2 MCTS1

Column: mmc3.xlsx-phosphopeptides-Unnamed_3
Caption: components, including 53BP1, MDC1, and KAP1, were compromised in cells lacking IKKα (Figure 3A; **Table S2**)  Table S2. Mass Spectrometry Analysis of UV-Treated Control and IKKα-Depleted Cells, Related to Figure 3
Genes (1811): PHF3 TEX2 ABHD2 SPEN APC GGA3 RDH14 MIB1 PANK4 CCNL2 WWP2 DMD FOXK2 TMC8 SNTB2 DDX17 AGRN NPM3 RTN3 JMY IDH3B COPRS ING5 AKAP8 SOX13 XIRP2 VRK3 SIM1 PIGS CDK13 LGI1 SRSF1 WDR55 BAG6 STIM2 DHX9 SELENOS RBM33 SETD5 C9orf78 GPRC5A PHPT1 ELF3 STX17 EIF3M MLLT1 SYT13 ZFP91 PRR5 EPN2 RBX1 THOC1 LEMD3 HDAC4 POLR3E LMNA SUPT6H BICRA ADD1 APBB3 SRSF9 UTP18 UBXN7 TOMM22 KLF10 USB1 MBD2 RLF WIPF2 DCUN1D4 LEO1 WDR44 NHS ABCA2 POLR2L SPIN1 RABL6 STAT1 VPS35 CGNL1 COX17 MMP21 MAGI1 EIF2A CLIP2 TRIM24 NCKAP1 IFIT5 FOXO3 NDC1 MYO9B RHPN2 SCAF8 MLST8 LYST DPP9 CDR2 BRD4 BDP1 PACS1 RRAS2 BRCA1 SRSF2 SMG8 TERF2 KMT2D UBTF C19orf33 ARAF CEP55 APBB2 NSD2 DHX8 RBM17 PARN ELAVL1 BET1 SSBP3 SYMPK VAT1 TP53BP2 LUZP2 COBL PBDC1 H1-10 BTBD7 ING1 MBD3 ABI2 SMG7 RSF1 BRD2 RRP1B ACBD5 SMC3 FBXW5 HERC1 HNRNPD GSK3A CASC3 EGFR RBM4 VDAC1 COPE FLNA ATF1 ACAP2 ATN1 ARCN1 HABP4 CDC5L RRBP1 TEAD3 RAB1A TNK1 MED14 SZRD1 SUN1 MAFG NFIL3 PHIP ASXL1 AP1AR STIP1 PA2G4 MEN1 MTCL1 RIMS3 MAP7 ADAR TACC2 PDS5A PABPC3 ZNF146 PHF14 MYH9 PSMD2 TICRR TRA2B MYEF2 BAZ2B SHOC2 NIPBL UCHL3 MTRR CETN2 ERCC6 NRBP1 SAMD1 SHC1 POC5 HMOX1 PBX2 RBM28 SRRT PEX19 DCAF6 TFDP1 CDY2A NARF SLC1A4 CTU1 MOCOS PGM2 ARHGAP45 AGFG1 OR2D2 ZFYVE19 BIN1 NDRG3 PUSL1 NUP93 DFFA CSN3 TGM1 CBFA2T3 CDC42BPG UCKL1 EIF1 GCKR ZNRF2 RPGR NFRKB SGSM2 KLC1 MNT NINJ2 ZFHX3 FOCAD MAGOHB SLIRP KAT7 TAF8 RBP2 EYA3 TCF20 SRP14 ATF7 DTX3L JUND RSPH3 SNW1 EFNB3 MED12 ZBED1 CCAR2 HSF1 MLF2 ZC3H8 TADA3 GREM1 MBP SLC30A6 YAP1 USP18 CD2AP PPP1R12A MROH5 ZHX3 TOB1 RREB1 RIC1 MYT1L ITGAM PUM1 PKP2 INO80 MOBP CDC40 DCUN1D5 FCHO2 MRGBP TUFM FOSL2 GIPC1 ATAD2 LRBA NRP1 ABL2 LIMD1 SYF2 REPS1 MZT2A RSRC2 ORC1 CPXM2 BAZ1B PAK1 MFAP1 UTP20 VPS11 ABCF1 SGTA RIPK1 NXPE4 SRC ACD SMG6 CPSF4 RNF20 EDC3 TPRN PI4KA ZNF34 PTH1R CHAF1A EPHB4 JUNB DR1 POGZ UBN2 TC2N SCML2 MACF1 EEF1D XRCC1 WDHD1 WDR13 RPP30 PDCD11 STX1A FRMD1 SLFN5 VWC2 EPHA2 RNPS1 TMC7 BCR GCC1 PAK4 WDR20 LSG1 GPKOW SLU7 TMF1 KRI1 OXR1 BRD3 RAPH1 PAK2 LGR6 ZC3HC1 EI24 DNPH1 PDIA6 PPIB CCNT2 NCOA7 DBR1 BPTF EXOC7 CEP44 SYNE1 ASCC2 DHX34 CARF RBBP6 FGF13 MARF1 SIK2 PKP4 PRDM2 NR3C1 PUM2 LSR TRUB1 MASTL RFX1 WDR11 CTDP1 CCNT1 TPPP2 ZIM2 PATL1 TJP2 HCFC1 STAT3 TMC3 RIN2 EIF3J CLIP4 PPIG SMS CDK12 PEA15 AHDC1 SMAP2 NUP62 DDX3X PPP1R13L APEX1 NRDC ECE2 RAB6A GULP1 NUSAP1 RIC8A SKA3 P2RX7 DAB2 WDR75 MYH10 KALRN GTF2I CHD9 HNF1A ATR BUB1 SLMAP NOLC1 DCAF1 SENP2 DQX1 SYNRG NASP DHX16 NSRP1 CASP2 MATR3 CD44 THADA MVP MYNN HYPK DCP1A TAP1 HDAC6 NCOA3 FNTA TRPM7 TMX2 ASF1A GATA5 RB1 PLCH1 SF3A2 SBNO2 PDCD5 THOC2 FKBP4 NHSL1 FKBP3 HIRA GBF1 KLF4 EIF3A MCM10 WDR77 NAF1 PAN2 FBXW9 KDM1A AP3D1 CINP UHRF2 HM13 MSH6 RTKN ABCC4 SLC46A1 TNS2 AHCTF1 SF3A1 RCOR3 HMGA2 PHF8 DDX10 CD276 WDR3 DGKH RGS12 PATJ MTA1 TAF1 TNPO1 PKP3 BOP1 GAK BLM NR2F6 ITFG2 NBAS PRG4 GTPBP4 ANK3 OFD1 TOM1 NMT1 PCNP PALS1 IBTK HTT UTP3 LMNB2 FXR2 SURF6 F11R SNX6 COPA TFE3 CLCC1 NFKBIE SEC62 DOCK8 RBBP8 PFDN4 RTEL1 DACH1 RGL2 CEP83 ILF2 FANCE RAB12 BAZ2A PYCR2 KCTD5 TPRG1L RAB7A RPP25 VAV2 LRP4 ZC3H4 RBM14 PPIP5K2 DDX23 REST SPAG9 CREB1 PRC1 CLMN SLBP PPME1 PSMD4 UBN1 ABI1 LPIN2 PYGO2 RRN3 FYRD1 NUCKS1 PBRM1 DOCK1 UTP11 RIN1 LRWD1 CCNY TRA2A EVPL EPS15 RBM10 PNKP CCNL1 PCBP1 PWP1 CUX1 DTL KIF1C LASP1 TTC1 HNRNPC CHEK1 SCN2A RRP8 NOMO1 XPR1 KRT8 BCCIP SKIC2 ULK4 XRCC6 SP100 SCN3B NEK10 SMG1 STX7 MAP2 WWC2 TRMT1 RSBN1 BSN SKP1 TFPT RIF1 DDX46 AMPD2 EDC4 MAP4 MTDH BORA OGFR RAI1 SYVN1 COIL SENP3 C2CD5 NTMT2 ALG5 NGEF ARFGEF2 LAMC1 SURF2 GIPC3 CERS2 PRR12 CNNM3 DSN1 PHC2 BTBD1 PARP12 ZFPM1 EIF3H SRRM4 HMCES LCOR SPG21 WDR70 UBAP2 RYBP RFX5 CLINT1 STK10 CKAP2 TIAM2 EAF1 GAB1 RNPC3 SPHK2 FURIN CSPP1 BCAS1 ZMYM2 VPS4A MRTFB PGK1 NR2C2 TRRAP WDR33 XDH DDX55 RPAP3 NOD2 LIMA1 RIOX2 SAAL1 KDM5C BUD13 FGD4 API5 SZT2 TMCC1 TEX10 PPM1G CLCN2 SPAG7 MCMBP TMOD3 WNK3 RPTOR TMC5 PTK2 FYTTD1 TADA2A PTTG1 SRSF3 CAP1 CEP68 TREX2 PARP4 TSNAX CALD1 EPN3 KNOP1 CBR4 SLK SYNE2 IL16 SUMO1 AGGF1 POLR2A PHF10 MED13 PARVA TFAP4 SASH1 WDFY2 TSR3 SFPQ SYTL1 SNX11 BRAF OSBP RASA3 TRIM2 SRRM1 IRX2 MUC16 NAV1 MRTFA SBNO1 NAT10 ASXL2 LIPH INTS12 KDF1 ASH1L SLC24A3 KLF16 PARD3 BRIP1 HID1 KRTCAP3 PALLD TNK2 IQCB1 ASAP1 XPO4 SRRM2 LZTS2 MYSM1 HMGA1 FNIP2 MPZL1 CDV3 TSC2 NRIP1 BRWD3 AOC1 BAZ1A TUT4 CHAF1B NEMF NUP50 PLCD3 PSG6 GMIP HEPH CDK17 ADK ACBD6 ATF7IP TCF12 RNH1 MPND ASCC3 TPX2 AFP FXR1 EMSY PVR NOL4L FGFR3 BACC1 KIF4A RBM20 PNRC1 PPP1R13B MIER2 UBE3C CENPA TEKT1 SATB1 EHMT2 TRPC6 GCFC2 ITPR3 CDC42EP3 WWC1 AKTIP TERF1 MDC1 GRB10 ASAP2 C2CD3 STAU1 BAG4 ZYX RBM8A BTF3 CCSAP TJP3 VPS50 HNRNPL UNC80 ORC6 STIM1 BRDT ROBO3 CNOT3 GFPT1 IRS1 ZHX1 MAP1S UBA1 EPPK1 EIF2D MAK16 MCM9 CDCA5 NBN CHEK2 TPR TRIM3 GIT2 TUBGCP6 ITPKA NOSIP WDR87 RFC1 NUDC SRCAP POLDIP3 SKP2 TBX3 ESAM CAV1 G3BP1 KMT2B SUCO PPARG KIF24 DAXX RRP36 VAPB DOCK5 CCNK CENPB DDX54 CSTF3 HOOK1 SUPT5H SETD3 ZBTB3 WIZ SRSF8 IFT43 SLTM HPS5 SP1 TTK MSH5 CSTF2 NUMA1 XPO6 DSG2 UBE4B ITSN1 RBM26 KAT5 WDR7 TLN1 SNIP1 PKN2 UBE3A PLEC WAC PSD3 SUDS3 ATP7A MXRA5 DDX47 MPC2 NCOR1 FAT1 CRIP2 MIGA2 DCPS MYB MYH11 IFT54 ADNP NSMCE3 GFAP CMBL NSD1 UQCRC1 PHRF1 JUN CHD4 BICD1 DKC1 FOXA2 XRN2 NAB2 RECQL4 CDK9 GZF1 EFNB1 MFF NCBP1 CLSPN ACOT2 TOR4A VGLL4 DBNL MET TAF7 MDN1 KIFC1 HJURP MTBP CMTR1 KLC4 EFHD2 RRP12 JCAD FKBP5 CDYL PCIF1 SUGP1 OPRM1 PRR15 HMGN4 RTF1 BMP2K LAS1L UFD1 KMT2A LRCH1 FOXP4 LARP1 CUL4A PALM ZMYM4 RASA1 EIF3B NFIX NCOA2 SOS1 BCOR CENPC ATRIP MMP17 CTSV FHOD1 DDX60 PLRG1 NUFIP2 KLF3 SMG9 TP53 KIFC3 UPF2 OTUD5 MYOM2 TMX1 ATF2 TXLNG REEP3 TOE1 LIN52 VPS51 PACS2 JPH1 CLN6 RBM25 TAF15 TTYH3 SPECC1 NUP98 PML AEBP2 GABPA UBP1 CPSF7 SUZ12 BAG3 MLLT6 HELZ2 NOM1 MIIP AFF4 RERE MTA3 PCM1 ERCC5 CDC42EP4 SON NCK1 TPPP EPS8 FRMD5 KIF22 MTX3 SCNM1 PCF11 COPB2 OTUB1 RPRD2 UGDH WDR26 EPHA4 NEDD1 ZNF22 STK35 CBL RIOK2 TTLL1 RBM39 DDX5 SHF EXT1 CBLB PARP9 RBM23 UIMC1 TOMM20 E2F3 TKT KLC2 POF1B PDPK1 ZMYM3 TRIP10 FARP1 EIF3G PI4KB IRS2 U2AF2 SPMIP10 VAMP8 MINK1 PTMA CDK7 AGAP1 IMPA2 CBX4 TJAP1 RBM7 NELFA ASPH UBE2O USH1C DOCK7 EEF2 HECW1 STK39 ARFGEF1 SGCZ ZC3H3 APOBEC3H PPP6R3 HERC2 VAMP3 WBP11 MON1B HSPB8 CR1 NKRF VEPH1 DOCK9 SH2B3 STK4 ESRP2 EXOC4 ANO8 C1orf116 AP3B1 U2SURP ETV3 TAB2 ASB3 RAF1 PTOV1 MED24 CDK16 SNX29 ILDR2 OARD1 ABCC8 MTFR1 HMGN3 KDM4A ALG12 AKAP9 ADCY6 KDM2A POLR3A BRAT1 MORN1 POP1 RASD1 PDS5B SDHA TCF4 CENPU LCE1C SSH1 CTU2 AVIL SPECC1L UBAC1 LEKR1 NCOA6 FOXQ1 SNORC TTF1 PURB NSL1 HNF4A GPHN ELL UBXN1 TXLNA RRAGD CLIP1 DDX20 DVL3 TNIP2 DSC3 CTR9 TAF12 MTMR3 MBD4 IL17D CRKL KCMF1 OTUD4 BICD2 CAP2 LUZP1 MUC19 KIF3C ATRX MEA1 TAF10 SMNDC1 RING1 KIF23 FNBP1 MZT2B IWS1 TAOK1 TOP2A SNX1 FHDC1 REEP6 KHSRP PLCL2 BACH1 HELQ SMAD3 UNK RBMX NAA10 ERBB2 PAGR1 HELZ ADD2 HEG1 TANC2 DPM1 STUB1 WASL NOP58 RBM15 ORC2 SRSF4 TACC3 PRR11 HNF1B CENPL RPA1 IGF2R NEK1 CDCA2 AAK1 NAA15 ESYT2 SMC4 NT5C3A IFT74 UXT DHX57 RAB8A CDS2 THOC5 NACA2 SYNJ1 MCM3AP DDX21 GPN1 SRP72 TASOR AGO2 FMNL1 PPM1H STT3B CBX8 MIER1 BTAF1 PEAK1 SMKR1 NEBL P2RY14 ITSN2 TWF1 TCEA1 SRSF6 WIPF3 ENSA ANXA2 SSH3 HELB GAS2 SMTN TNIP1 NKTR EXPH5 SNRPD2 DNM1L WDCP RGS22 CDC42BPB ABCA4 CBX3 ILKAP LIN54 SAE1 DHX38 MTMR2 MCRS1 HES1 DENR MOB1B OCLN CCDC9 EXOC1 LRRN2 TMCO1 TLE3 NTRK3 ULK1 HDGF PEX1 UBR4 BNIP2 CIC IFIT1 MLLT10 UBR5 GBP1 EPN1 FRYL DDI2 LUC7L VASP MCM4 LRIF1 PNISR CHD7 IGFBP2 HIPK1 GSE1 PRCC WDR48 SNTB1 ACSS2 NRAP RFFL NEK9 FARP2 ALG3 KIAA1217 RCC2 ACLY TRIM28 WDR62 OXSR1 PHF20 VAPA PEBP1 MEF2D ERBIN TPD52L2 PRPF3 PRPF31 LRCH4 VWCE DNHD1 ELOA RBBP4 PGM3 BIRC6 NHSL2 HSPB1 RAD9A PAN3 FAM9C MPHOSPH9 SDE2 ADRM1 RIOK1 ALMS1 SAFB2 SMC1A PSME3 PAWR TSEN34 TNS3 AFAP1 SVIL TLE4 ABCC3 UBQLN2 RBBP5 ITPRID2 IMPA1 CWC22 ID2 ELK4 EMD HDAC5 MEIS1 RBM27 CLU EP300 OSER1 GATA6 NOC2L BRD8 TUT7 FLII FOXP3 UBR1 FRMD8 ABL1 TPMT PLIN3 MARK3 DBF4 ACACA GRK5 MIEF1 PHC3 CDK3 DDX56 PHF6 HNRNPU MAPKAP1 MON1A MYH15 CYLC1 MISP BRPF3 UBL3 PDE4D CDC27 ICE2 PDZD8 USE1 PTK2B PRR5L WIPI2 SMC5 PARG BCAR3 STRN CNPY3 AGAP2 DUT PARD6B PRR36 EGLN1 NPAT KDM2B PUS7L STK26 EZH2 FOXO1 ESF1 PCBP2 NCOA5 DMAP1 ISCU UVSSA JAGN1 RBM6 LATS1 ILF3 CCDC7 NEURL1 POP5 LRP1B UBA6 SGIP1 RALY OBSCN LSM11 DHX29 ATG9A RRP1 ATG2A SMAP1 KIF1B POLR1G PPP1R2 KNL1 FOSL1 PIGZ DLG5 NCOR2 VPS4B REEP4 KDM1B EEF1B2 DIP2C MAX NCBP3 ZZZ3 AKAP1 TXNRD3 DNMT1 PANK2 NEK3 WDR59 KMT5B CCDC6 DEK CEBPB RMDN3 CBLC NOP56 CCNB2 BBX CENPT NLRP5 FOXK1 BCL7C GRIK1 BRD1 BMS1 ELF4 VDAC2 EEFSEC SF3B2 CENPF ASAP3 ZEB2 NLRC3 KLC3 XPO1 NDEL1 CSDE1 AGAP3 TANK AGPS BAD ANLN DOT1L RBM42 PGM5 STMN1 MAP1A PSMD1 TRPV4 CNOT2 FAS MCF2L MCM6 KMT2C ETV6 DIP2B SAP18 G3BP2 RECQL5 TAF6 CDC6 MYO1E TANC1 ASF1B USO1 ATXN2 MECOM HNRNPM H1-7 RNF43 SCYL2 PLK1 MYH14 EHBP1 SPEG ZGPAT IL11 STAM CAAP1 CDC26 MTMR6 RBL1 ALDOA DDX41 NOP2 BMI1 LIN37 SND1 RGL3 SYDE1 UHRF1 PSMF1 SMG5 RRP15 SCRIB NGDN ELF1 NDE1 CEBPZ SLC43A2 PSIP1 EP400 VRK2 VPS54 PHF12 LMNB1 TBL1Y SDC1 DHCR7 CGAS GLYR1 PTCD3 LMO7 GCC2 MGMT KSR1 BCL9L TPD52L1 CKAP5 RER1 KLF13 ANXA1 PHF2 SETX NPM1 GYS1 KAT8 DSG4 INTS10 MADD TNIK SRPK2 H2AX FANCI EEPD1 PTBP3 NFKB1 MAVS SARDH CXXC1 MTUS1 PCDH1 SSRP1 MORC2 MLXIP CHD3 DDA1 FLNB NUP35 YRDC TCF25 FGD3 DOCK6 NSUN2 CHD8 BRWD1 NSD3 UVRAG TAF11 CWC25 GLE1 MED15 UBA5 PTPN2 PPP4R2 BUB1B WDR43 HNRNPK CHD1 XPC BRAP FOXJ3 WAPL SCARF1 HDAC7 NDRG2 INVS GRIN1 FMNL2 DNAH9 ETNK1 EXO1 PABPN1 MEPCE NF1 STAU2 PDCD4 REPS2 SNX24 CBX5 NELFE ESCO2 NOL3 EPC2 SCEL AFF1 RCC1 KANK1 SPAG1 SIN3A CUL4B MUC6 SRA1 CSRP1 BCAR1 KTN1 APEH FFAR4 LIN9 KIN SPATA19 TARBP2 RGS3 PPID NONO GTSE1 SET KIF3B BCL10 TET1 LYN TRIT1 LARP7 STAG1 SF3B1 WNK2 ZNF3 NOL8 DDX51 RPIA KMT2E NFIC RIPK3 ST18 MPRIP PALM2AKAP2 UPF1 CEP76 INF2 HNRNPF PAXX SRPK1 RFX7 TOMM34 ATAD5 SYAP1 NUMBL VPS41 FNBP4 PEX10 LDHB CIZ1 MELK FGD6 ADAT1 ECT2 PEX14 ICE1 CDC20 RBMX2 GID8 GRHL2 DIDO1 KDM3B MRE11 ESS2 NAGK CASZ1 CHD2 PIAS1 ABTB2 RGS14 NPAS4 TEX11 UBE2Z DSCAM S100P SPTBN1 SCFD1 NPDC1 LBR MAGI3 RBM34 USP9X HMGN1 ESRRA PAK6 PQBP1 MEAK7 RASAL2 ATM MBD1 BCL9 PRAG1 TOP2B TRIO LAD1 SART3 HAUS6 URGCP DYNC2I1 FSD1 RAD18 MAF1 MSL1 PUF60 N4BP1 NOP14 MCM3 DDX52 SAFB QSER1 TRPS1 NELFB PARP1 REXO4 MED1 KCNB1 MCM2 LARP4 FOXA1 SIK3 SETD2 ITIH5 SIN3B TLE1 PRKRA NFIB UNG DNLZ SSBP4 HDAC1 COG1 TRIP12 DOCK4 SLF2 TTC33 CASP7 DGCR8 CENPE INAVA FUBP1 SMAD5 SYTL2 MARK2 KRR1 STX12 KIF1A SUN2 CDCA3 SF3B3 SYTL4 E2F8 ADCY1 DCAF5 SSH2 NDRG1 RGPD2 SPAST GRK4 PYM1 WNK1 HELLS BET1L TRIOBP BRPF1 MYO1C EPHA8 MFSD6 HDAC2 OS9 MTMR7 ARRB1 HUWE1 NOS2 SYDE2 DDX24 MECP2 RAD50 DTD1 PTBP1 SNX17 PLCG1 OSTF1 RTN4 PKN1 NADK ALPK3 COG4 PTMS MYO1D GIT1 MLLT11 GPAT3 RBP1 PELP1 NKAP BARD1 TFRC UNKL CDC42EP1 NMD3 CHMP3 CRTC3 MBOAT7
